Paper: PMC8418299
Gene lists read by software from the paper's tables and supplementary files (Rummagene). Names were converted to human gene symbols, whatever the organism studied; row order is not kept.

Column: fphar-12-702264.nxml--Target_Ca
Caption: application of hyperforin-containing cream can improve the symptoms of AD (Schempp et al., 2003) (**Table 2**)  Summary of related calcium channels drugsVGCCAntagonistTRPV1ORAI1TRPV3TRPC6TRPA1TRPM8
Genes (6): TRPC6, TRPM8, ORAI1, TRPA1, TRPV3, TRPV1
